Paper: PMC10657376
Gene lists read by software from the paper's tables and supplementary files (Rummagene). Names were converted to human gene symbols, whatever the organism studied; row order is not kept.

Column: 41467_2023_43213_MOESM10_ESM.xlsx-Supp_Data_7-Supplementary_Data_7_Region-specific_upregulated_genes_in_MPTP-treated_macaques_for_non-neuronal_clusters_between_SN_and_PT
Caption: (Fig. 5c). This phenomenon was most notable in the glial cells, as almost half (4**7**)  Supp_Data7
Genes (410): MAN2B1, PPP1R9A, STXBP4, TOX, SLCO3A1, BMERB1, CCDC141, CLN8, MN1, PLEKHG3, TNFSF4, PHYHIPL, ADAP2, NT5C2, DENND11, POLA1, PITPNA, GBF1, CEP57, PTPN13, ITGA9, ACO1, MIA2, LTBP1, CDC42SE2, UBE4A, PPIP5K2, NEK6, SLC4A4, NPC1, DDX46, WDR33, KCNN3, POU6F2, GLRA2, BRD10, ECE1, APCDD1, XIRP2, MBTPS2, FAT4, ADAMTS12, ITPRID1, PIGF, DAZAP1, OTOA, SKI, TRPM3, TYMS, PDE1C, BMP5, SMARCC1, INTU, CDKL1, CYP46A1, SNAP25, MISO1, DCLK2, UQCC5, SCAF4, MPP7, ELK3, RASGEF1C, ANKRD28, COPB1, DDAH1, SLC6A9, UMAD1, PTPRF, PLEKHA6, MTOR, PDE1B, DNMT3A, MDFIC2, ADCY8, NCOA7, LUZP2, MYH9, SRGAP3, BPNT2, ZNHIT6, IFI27, SMAP2, DKK2, KCNQ2, ZSWIM7, PDE7A, SLC47A1, C8orf74, RGS18, FCRL1, COL1A2, MAPK10, MMP28, XKR6, BAIAP2, FBN3, MEP1B, PIK3R3, TTC8, FCHO2, BCLAF1, AIF1L, PHACTR2, SNED1, TPCN1, ACER3, GABRG3, BEAN1, UBXN4, MFSD11, TNC, TENM2, ESYT2, MYH7B, OMD, CA12, SLC4A8, TMOD2, SGPL1, PRSS38, VANGL2, AP1G1, CRLS1, PAK3, NXN, CNNM2, ESYT3, RHPN2, GALNT17, UPF3B, ITGBL1, HID1, PDE8A, TRPC4, AXIN2, ELP4, MYOF, SCN7A, EPHA3, SUMF2, ARHGAP26, OSBPL6, DCAF6, GPNMB, ALPK1, MTCL1, SELPLG, TMEM260, RIN3, EPB41L1, KMT5B, PKNOX1, NEK7, WWC1, SPECC1, GPM6A, NKX6-2, APBB1, ENPP6, CCDC149, COL4A5, SLC39A10, KDM3A, DGKE, RIC8B, IL17RB, SGK3, AGPS, PARG, TMC7, GRB10, SMOC2, CNKSR2, LRRC8B, KPNA1, BCKDHB, SIRT5, BOD1L1, SMC1A, ZNF721, THSD7A, GLCCI1, DGCR2, SPEF2, PHF20, CIRSR, NEB, SRSF4, INPP5A, MYO1D, ZNF235, NECTIN1, CFAP221, FBXW7, MCM8, C2CD2, OSBPL9, SLC7A9, IL12RB1, APLP1, CABYR, ABHD17C, PDGFD, SEMA5B, C9, CMTM8, RLF, NLN, APBA1, ADGRV1, FREM1, GLDN, SMCHD1, ICE1, OSBPL11, ST7, AXL, ESCO1, PTPDC1, PDE11A, AK5, CR1L, LMO3, ATP6V1E1, COMMD1, BAZ2A, THSD7B, FRMPD2, PSIP1, PRMT3, SETX, KIF6, GFRA1, EGFR, ZSWIM8, PNN, SFXN1, RSF1, CACNG4, RERG, CEP89, WDR26, PTPN11, ZNF521, VCAN, LRRC1, VRK2, SIRPB2, RAD51B, CXCL12, PDGFC, ELF2, CTNNAL1, CEP70, CRACD, KATNIP, KCNIP1, NOX4, ZNF704, SHROOM2, NOS1, FAT1, DDHD1, ADRA1D, C4orf50, ABI3BP, TRPM1, PPP2R2D, CCDC175, ATCAY, TP53I13, AKNA, ZBTB46, TNFRSF8, RNF38, TCN2, PIK3IP1, POLR2B, KSR2, TMEM131L, PGCKA1, SDS, NAPEPLD, SNX4, CENATAC, CMKLR1, OGDH, DIPK2B, CCDC82, TCP11L2, DBT, REEP5, KIAA0930, PTPN5, ACSS3, ASH2L, ZFPM2, CTCF, SLC2A10, RRAS2, CD5L, PLEKHA2, EPHA5, TMEM268, PLCB4, MAP4K4, IVNS1ABP, FLT1, UPB1, RMDN1, CENPP, IFT80, AMZ1, GCLC, ERC2, COG6, PHF21B, POT1, BCO2, EBF1, UBE2D2, FGFR3, RGS20, ZC3H7B, LMTK1, ITIH5, PDGFRB, RIMS2, ADAMTS17, AMOTL1, SHANK2, CUL4A, CCDC15, NRSN1, NVL, NID1, ANAPC4, CAMK2G, LNPEP, RTF1, KIF24, CX3CR1, KCNC1, SNTG2, PPM1A, RHOJ, DIXDC1, SLC35F3, FOXN3, NFIX, FBXO28, NGEF, ZNF395, SYT9, HADHA, CMSS1, MAGI3, PPFIBP2, GDF10, THY1, AP3B2, PLCL1, NR2C1, SYT16, PID1, GRIP1, TOMM70, MUC13, CLEC7A, MCMDC2, GDF2, GOLPH3, FAM124A, EFNA5, SERINC5, GRID2, GOLM2, LARP4B, DAB2, NCAPG2, QDPR, ZNF273, PHKA2, IPCEF1, ARAP2, RAD52, PPP1R21, ABHD12, BRINP3, SEPSECS, PER3, SGPP1, SNAP91, AGPAT2, WDFY1, CHSY3, AFF2, SYN3, RANBP9, CILK1, WDR20, ARHGAP1, ZNF827, GFOD1, SAMD8, ADCY5, COL1A1, SLC7A2, RGS21

Column: 41467_2023_43213_MOESM7_ESM.xlsx-DaNs_CALAR-Unnamed_6
Caption: expressed between MPTP-treated and control macaques in at least one DaNs subtype (Supplementary Data **4**)  Supp_Data4
Genes (56): MPV17L, SLC9A4, ADORA2B, KIFC2, SPATA22, CLSTN2, MAPK1IP1L, RASAL1, BHMT2, DOCK10, TBC1D4, CDIP1, KSR1, CDH18, RSL24D1, TCF7, CAPN2, DAB2, TTC12, COQ5, RPS2, COQ3, XRCC2, HELQ, DPYSL5, ZNF235, HACD4, DRC2, NTM, ABO, POMK, EVC, ITGAM, STRC, TMEM184C, C1D, KDELR3, CTNNA1, ST20-MTHFS, FAM107A, ABCA9, DCLK1, NRBP2, PHYH, IFIT1, YJU2B, MICU1, PIGB, SEC31A, ANKK1, RIGI, CELA2B, LDLRAD3, ANOS1, TFG, SMOC2

Column: 41467_2023_43213_MOESM7_ESM.xlsx-DaNs_CBLB-Unnamed_6
Caption: expressed between MPTP-treated and control macaques in at least one DaNs subtype (Supplementary Data **4**)  Supp_Data4
Genes (109): GRAMD1C, CBLN2, HERC6, C2orf76, MYLK3, VCPIP1, NOP14, COL26A1, TECRL, CDH19, RYR3, KLHL5, CDR2L, ZMYM6, MAX, CPNE8, VSTM2L, MPV17L, DESI2, CRMP1, FDFT1, CEP41, TFPT, ATP11C, RPS2, KCNMB4, PRKACA, SYPL1, NCBP1, IGSF6, BRSK2, SMG5, ENTPD1, SLC7A6, KIF7, TSHZ2, TATDN3, APP, DTWD2, MEI1, TYK2, PTX4, TTF1, CTTNBP2, ARL1, LRIT3, CYYR1, KCNJ1, SF3A3, HYCC1, GLG1, DERL2, ANKK1, HIF1AN, ARPC4, IP6K3, ADAM32, GAREM1, ARHGAP5, PHYH, PLCL2, EAF1, INPP5A, MYH7B, KCNJ3, FKBP11, TLCD5, FLYWCH1, MOV10L1, ZNHIT6, ASB4, MROH8, DPF2, ARL2BP, TRIM39, TMEM131L, FADS2, RESP18, TOX, MAP3K9, ITGAV, NCSTN, ZNF382, SGK1, RCOR1, UBXN6, COG1, TRMU, MPC2, FAM107A, PRSS55, RAB11FIP4, MYCT1, MCF2, DTX2, CCDC73, USF3, KDELR3, SF3B6, CSNK1G1, EPS15, ZNF780B, WNT9A, KIFC3, PRRG1, NT5C2, CIZ1, TTC9, GGPS1

Column: 41467_2023_43213_MOESM7_ESM.xlsx-DaNs_COBLL1-Unnamed_6
Caption: expressed between MPTP-treated and control macaques in at least one DaNs subtype (Supplementary Data **4**)  Supp_Data4
Genes (234): UBE3A, ZNF595, DMGDH, MYCT1, ZNF740, CAPN1, UBE2K, TMEM8B, SUPT7L, MTUS2, SCLT1, STYK1, ADAM23, SPAG16, CWC22, GOLPH3L, SPOCD1, KATNB1, RAB5B, LMF2, KANK4, HDLBP, TAS1R1, RNASEL, OLFM3, CLYBL, OXNAD1, MUS81, KLHL5, RPS8, POPDC3, CYYR1, RYR3, ZNF200, GAREM1, UAP1L1, KLHL3, CALU, CDH10, POPDC1, CAPS2, SHISA6, VDAC3, TRIM62, MAN2B1, RORA, ARID5B, NEFH, HSPA12A, ACADM, ECI2, AKR1C1, DRC4, FBP2, FBXO32, ZNF385B, ANKRD26, ANK1, PEX5L, IFT57, PRP4K, UBA2, URI1, CFAP221, GLRA3, KICS2, GPD2, PLEKHA7, BZW2, IL20RA, GTF3C2, PLEKHG4B, MAMDC2, MTCH2, CORIN, ZMAT4, KCNIP4, HACD4, ERP29, STK39, SLC10A7, ALG2, REC114, RBMS1, ZDHHC2, SPC24, TLL1, BNC2, HAPLN2, PRC1, RBM17, H3-3B, VWC2, MFSD8, PLCH1, RALGPS1, ARHGEF28, TESK2, CCDC78, METTL25, PDZRN4, RGS20, H1-8, BCAM, PRR14, UROS, ABCG4, NUCB1, PLA2R1, RUFY2, EVC, LRIG2, RANBP3L, NAALAD2, SLC16A7, CKLF, UBE2E2, NRXN3, KCTD6, CDK6, FIGN, TUBB6, JAK2, ADAMTS19, ARHGEF17, LRRC1, SH3GL3, ANKRD6, STARD10, VAMP4, SLC4A7, NCK2, NOS1AP, RIMBP2, DNM1, ZCWPW2, PPP1R42, TMC7, UQCC1, SLC16A6, KLHL14, RNF150, NXPE3, CENPC, ABCB9, MAPK13, MGAT1, RAD54L, RAI14, MAP6, LIN28B, SNX24, ARSK, PHLDB2, IGHMBP2, SORBS2, LBH, TSPEAR, MAGI2, PDK1, ABCA6, LMO3, MAN1C1, MAP3K11, TBC1D4, SLC2A4RG, TPP1, RNLS, CDK10, REEP2, SATB1, LDLRAD3, SPG7, ZFHX2, VWC2L, ANO4, PTPRZ1, SORL1, ALCAM, ANTXR2, D2HGDH, HELQ, POMK, GLRB, LAMC2, EFCAB11, STARD9, ESAM, KIAA1958, ELAVL2, CNTFR, EIF2AK1, ZNF684, TAF6, NUP93, CACNA1G, RAB3GAP1, SCARB1, LRRC28, CTNNA1, CYP39A1, HECW1, NPFFR1, RMND5B, LANCL1, FAT2, GRM5, HEATR5A, SEMA5B, GPSM1, PTGR1, ELAVL4, PLD5, PRKD3, PTPN13, FRRS1L, HTR2B, GSN, ZFPM2, UTRN, POU6F1, SPAG8, CYB5R3, YIPF7, STRBP, HERC5, SOX6, NTM, NELL1, RBMS3, GRIN1, SPATA22, PHYKPL, PPP1R10

Column: 41467_2023_43213_MOESM7_ESM.xlsx-DaNs_CUX2-Unnamed_6
Caption: expressed between MPTP-treated and control macaques in at least one DaNs subtype (Supplementary Data **4**)  Supp_Data4
Genes (24): TESK2, C11orf65, ENPP1, CADPS2, SHC3, MEF2C, KCNT2, CYYR1, GRID2, UBE3A, EVC, ANOS1, RPS2, ANXA2, TLL1, RSL24D1, MOV10L1, HTR2B, PRPS2, PRKX, SGCD, UNC13A, KDELR3, ANKRD30BL

Column: 41467_2023_43213_MOESM7_ESM.xlsx-DaNs_EBF1-Unnamed_6
Caption: expressed between MPTP-treated and control macaques in at least one DaNs subtype (Supplementary Data **4**)  Supp_Data4
Genes (302): HYDIN, CSRP2, IL1RAPL2, CNGB3, MTUS2, BRWD3, INF2, HAPLN2, PIBF1, LIPN, CLSTN2, TMEM38B, PLEKHH2, POLG2, USP28, TFB1M, VPS26A, NUMB, ATP11C, COQ5, EVC, RPH3A, RAD54L, NFE2L3, LRFN2, ARHGAP22, AZIN1, FAM180A, PEG3, FBP2, TBC1D2, TLL1, CR1, PGBD5, RAP1A, GPR137C, DNAL1, GRM1, KIF1A, TSPEAR, SFXN5, KAZN, KIF13A, REPS2, EML6, ADAMTS13, NXPH1, NOS1AP, HDAC9, ZNF808, OPCML, B3GLCT, REC114, RYR3, CDK6, PTAR1, PPP2R2D, CAPN1, KIF19, MCTP1, NFXL1, RBBP5, SPAG16, MAN2A1, PDE1C, CYRIB, SCN1A, MTCL1, TBL1X, PAK1, LPO, CNBD2, TNFSF4, TTC12, CFAP210, REXO2, GTF2E2, MEGF11, FMNL3, ARMH1, ZPBP, MIA3, NCAM2, HERC5, TRPC3, PPP2R2A, CADM2, GRID2, WASF1, LPIN2, FCSK, GOLGB1, ERN1, PTPRG, RALYL, LLGL2, GLYR1, ABCD3, ENTPD1, NKAIN3, RHOJ, SLC9A5, PBLD, PRKCD, JAKMIP3, CIDEA, AMPH, ANXA2, FEZ1, TRPM2, KIF13B, DYNC2LI1, ZNF385D, TLN2, LDLRAD4, TXNDC8, RGS8, FOXP1, AUTS2, ATAD2, PHYH, POPDC1, BLOC1S2, ANKH, SLC39A14, DDX10, KIF25, ACOX2, POLR3G, SLC18A2, RNF2, UTRN, HS6ST2, SLC25A37, MAGT1, SOX6, SUSD6, LEMD3, PRSS41, DDAH1, ATG7, PTPN3, SCD, NUP93, SORL1, ZFPM2, EDIL3, MACROD2, FGF13, ZNF521, DOCK9, SLC25A27, SUZ12, TMEM255A, BCL11A, PTCHD4, MKX, UNC13C, ADAM23, GRIK4, SPATA2L, TP63, GALNT10, CRKL, RAPGEF5, ATP7A, MICU1, SLC4A4, EEFSEC, RETREG1, CYYR1, FOXN3, SH3GL3, SPATA22, ANKRD29, ARAP3, DPP10, SPATS2, SPNS3, RSRP1, BST1, RBMS3, MPV17L, D2HGDH, C2orf15, FAAH, CELSR1, DESI2, TRPM6, LIN7A, ABO, GLRA3, SLC15A5, MYCT1, ITPK1, VWC2L, ELMO1, TPD52L1, FMN1, RIMBP2, MTHFD2L, CRLF3, TESK2, TRAPPC11, TMEM87B, ECHDC3, SVEP1, TBX1, MAP2, PRIM2, MIGA2, ARHGAP45, POPDC3, CDH12, TRMU, GABRA4, SMARCA2, PLPP4, SPI1, UBE2E2, ARCN1, KLHL5, EPHA7, KHDRBS2, NPFFR1, BRINP3, GARNL3, SCUBE2, TUBB6, ATRNL1, LDLRAD3, CCDC112, NRG1, CORIN, TOX, DPH7, CRISPLD1, ABCA1, CHST11, MAN1C1, SLC10A7, CARMIL1, ANKS6, DRD2, SLC13A3, EPHA6, PPP1R42, ATP10D, CTNND1, KCNK18, NMD3, SLC9A9, TAF1D, MRPL15, RAD17, PIGB, XYLT2, HAUS1, FAM107A, HS6ST3, ZNF566, PACRGL, SPOCK3, TSPYL2, AFF2, EBPL, DOCK4, ZNF559, STRC, CLN3, ASXL1, CAPS2, RPS8, NECTIN1, DENND2A, URGCP, ELAVL4, OLFM3, KCNH7, RRH, ST3GAL1, NAXD, NT5C, BAIAP3, POLR1B, VWC2, DGLUCY, ANKRD26, MAMDC2, KCNH5, DENND2B, CENPK, LGI1, KITLG, TTC27, SLC2A13, RSL24D1, KANK4, CUX2, PDE10A, VPS18, SFXN4

Column: 41467_2023_43213_MOESM7_ESM.xlsx-DaNs_RYR3-Unnamed_6
Caption: expressed between MPTP-treated and control macaques in at least one DaNs subtype (Supplementary Data **4**)  Supp_Data4
Genes (51): SORCS2, HTR2B, FAM81A, CADM1, NECAB1, CNR1, SYNDIG1, SIMC1, IFT43, CINP, STARD13, ECT2, CDH13, FAM117B, AUNIP, SMIM14, LRCOL1, FBF1, MMD2, MTMR8, KCNT2, LIPN, MEGF11, DCP1B, LIMA1, RSL24D1, REC114, MOV10L1, VPS26A, ANOS1, TTC12, IFT74, CTDSPL, TESK2, TYW3, ANKK1, CTNNA1, CADPS2, MXI1, SPATA22, DAO, LANCL1, LSAMP, SPC24, FANCL, SH2B3, EVC, RAD17, OLFM2, ARHGEF26, PLEKHG1

Column: 41467_2023_43213_MOESM7_ESM.xlsx-DaNs_SORCS3-Unnamed_6
Caption: expressed between MPTP-treated and control macaques in at least one DaNs subtype (Supplementary Data **4**)  Supp_Data4
Genes (118): KIRREL3, FBXO32, SLC35F1, ALDH18A1, RETREG3, ARHGAP21, GPS1, CCDC3, PLAG1, CHD3, FSD2, SVIP, FAM227B, C2CD3, SPI1, SLC26A1, PIBF1, TTC12, PHYH, ZNF268, ADAM23, ZNF407, TSGA10IP, ANXA2, ACSM4, STX8, HPS1, STX1A, CDK16, FADS1, EPB41L4B, UBE3A, STARD10, SLC9B1, FAT4, ANKFY1, CLN3, SCAMP5, ZNF449, GUCY2C, CLCF1, PCSK5, CIDEA, KCNAB3, TRIT1, KCNH7, ZNF331, SORCS2, FLII, DDB2, REC114, GBP2, ECT2L, LDB3, KLHL3, EFNA5, BOD1L1, MATN3, CABYR, SLC7A1, RMI2, RSPH4A, SLC39A7, ZNF625, LEPROTL1, CCDC81, SLC25A37, RAB8A, PTGR1, MCF2, KIF13B, WASL, TGFB1, SHKBP1, CDK10, MAP1A, TECRL, SMC1B, DSC2, DNM1, RAD54L, CCDC148, MCAM, CELF3, HACD4, ACER1, ZNF487, GALNT7, SATL1, SH2B3, LAMB1, MOCOS, EFNB1, SLC67A2, SAV1, DSTYK, DERL1, SLC25A13, CEBPZ, ARHGEF33, WASF3, ZGPAT, ITGA2B, IL1RAPL1, HTR2B, CCHCR1, UBA1, PCDH15, ELK3, CCDC200, VWC2L, SPRTN, FAT3, ATG14, ALOX12, SH3RF3, RSRP1, CTNNA1

Column: 41467_2023_43213_MOESM13_ESM.xlsx-Fig_3f-Unnamed_0
Caption: Source data
Genes (39): SEMA3E, COL11A1, BRINP3, OLFM3, PEX5L, PDE1A, KCNAB1, FOXP2, GRIK2, FGF13, UNC5D, IL1RAPL2, GRID2, DOCK2, CDH8, CDH18, SLC35F4, ADRA1A, OXR1, ANKFN1, ZBTB7C, PTCHD4, LRP1B, RYR3, TMTC1, KCNH1, CEMIP, CCDC60, SORCS1, PLEKHA5, RAPGEF5, SORCS3, TMEM132D, RHBDL3, ZFPM2, ARHGAP24, TLL1, DPP10, CACNA2D1

Column: 41467_2023_43213_MOESM8_ESM.xlsx-DaNs_resistant_genes-Unnamed_5
Caption: of candidate genes such as LMX1A, CHL1, and SCN9A (Fig. 3f and Supplementary Data **5**)  Supp_Data5
Genes (437): CALB2, TMTC1, CCDC60, CARHSP1, PRKCQ, DENND2A, LEPR, HCRTR2, MEGF11, TUSC3, DNAI7, TTC3, NFE2L3, CFAP69, TOX, RPL18A, SDK1, CD302, RNF213, ZFP30, DOP1A, GOLGB1, TNIK, NXNL2, PPP2R5C, TARS3, CACNA2D1, PPP1R9A, IL1RAPL1, PACRG, SYT9, NDUFS4, UBE3A, XKR6, STXBP5, SYBU, CDON, COL25A1, SCN9A, KCNK9, FRMD3, MED12L, GNG2, SRGAP1, MOV10, SLC38A11, GABRG3, MAN1A1, KCNH7, PGAP1, LRP6, SENP5, KCNT2, OSBPL6, ERO1B, KIF3A, PRC1, NRG1, TP53BP1, MEF2C, CA10, SLC26A5, SYNE1, MCF2L2, LSAMP, GALNT18, KSR2, TUT4, CTNNA1, SCMH1, LONP2, KIRREL1, PDZRN3, OSBPL10, GALNT13, UBASH3B, VPS54, RNF130, MAML3, ACVR2A, LMBR1, STAG1, TXLNG, NRSN1, RBM4B, RET, ROCK2, TANC2, ARMC9, KCNH4, GNAS, LRTM1, PDE1A, CALD1, NBEA, SOS1, CTNNB1, CASK, WWC1, GAP43, KCNC2, RPS8, MAP3K4, NTRK3, HOOK3, HS3ST4, CALY, HHAT, RASGRP1, OXR1, CNR1, VAT1L, FBXL13, EDARADD, PTPRD, KCNIP4, STXBP5L, SCN8A, BRWD1, IFT88, ERICH3, WDPCP, SRRM4, OPRK1, IQCJ-SCHIP1, RAD54L, TGFB1, PCDHGA4, ST7, ATP13A5, NIN, DLG1, BAIAP3, KLHL42, ZFYVE9, ACTR10, CHPT1, IGSF21, ACSM4, CDH4, BMPER, TRPS1, ZNF789, GPALPP1, VWA5B1, LARGE1, ICA1L, GNPTAB, NIPAL1, SLCO3A1, AFAP1, ITFG1, TENM4, MEST, NRIP3, SMARCC1, ARID4B, RUNX1T1, CD46, MB21D2, EPHB1, CHN1, PDE1C, ATXN10, SETX, SLC6A7, IL1RAPL2, SLC39A10, KDM2A, SYT12, ZNF638, MTHFR, TTLL5, LUZP2, TRIM24, CDH18, SCN1A, AGBL4, ILDR2, GRIA4, IQCB1, RYR1, TERF2IP, SGCE, NEBL, PKD2, MEIS3, MAML2, DNAAF9, ITGA9, WDR17, FGF14, TMCC3, FOXP2, NLGN4X, COBLL1, SYT6, ANXA2, RASA1, ACACA, PRR16, GPR155, MICU2, UNC5D, SLC1A2, KCND2, SLC13A3, ZMYND11, BCL2, FNDC3B, STON2, GFRA2, PDE3A, DCHS2, SNTG1, CSMD3, SORCS3, AGPAT4, BICC1, HACD1, ADGRL3, SYNDIG1L, PEG3, CCPG1, PIP5K1B, SLC4A10, CCDC91, NXPH1, CCNH, ARMC8, ABLIM2, ST8SIA4, TEAD1, NDFIP1, DOP1B, CCDC148, HTR7, N4BP2L1, SYN3, DCX, KCNMA1, MALRD1, SGSM1, N4BP2, PCM1, FXYD6, CDH13, RIC3, AKAP9, ASTN1, BCL11A, PTGR1, SLC24A5, KCNH1, CBR3, CMTM2, NEO1, HTR4, SPEF2, NALCN, ALDH18A1, ZC2HC1C, CAMK2A, ZER1, MCTP1, GRID2, BRINP3, CFAP210, SLC1A1, CDC42BPA, NOL4L, ACBD3, NME9, ZBTB20, SLC35F4, ATP2B1, KIAA2012, KCNAB1, GOLGA4, AFF3, CDH7, RALYL, TRANK1, PPP3CA, PIGX, CNGA1, SCTR, KICS2, ARHGAP32, TPST1, NOVA1, TTC13, NEGR1, PTK7, CFAP299, CACNA2D3, CADM1, MAOB, ADCY2, TPM1, LRRFIP2, DLG2, TCF12, GRIK2, SHANK2, TRPC4, SLCO1C1, SHISA6, RIMS2, NRG4, NPHP1, PACRGL, HDGFL3, BEAN1, GABRG2, N4BP2L2, DNAH9, PAK3, FBXO11, ZBTB7C, ADRA1A, STRC, ACER3, SLC22A3, GPR137C, TERF1, GPC6, CADPS2, CDH2, DPYD, NR3C1, PTCH2, SLC8A1, UNC79, SEMA5A, NRP2, NAV3, TRPM3, ANKFN1, PLXNA4, SORCS1, OSBPL1A, NWD2, HACD3, AHI1, MID1, ERC1, PAN3, WDR35, ANKRD44, SIMC1, SMG6, AVIL, SKAP1, HSPH1, LRP8, TSPAN18, KANSL1L, TRHDE, DPP6, SLC60A1, C17orf78, APLP2, ERGIC2, TMEM63C, CYYR1, PDZD2, NETO2, RABL6, CC2D2A, MTSS1, GPD2, ELMO1, TXNDC16, CHST8, EXOC4, PIGB, FRMD5, ATP8A1, TSPYL2, SHC3, ZNF483, MAMDC2, SRSF12, TBC1D2B, SPTB, CHGB, SPOPL, RELN, PCNX4, DCAF10, NETO1, SIDT1, SCN2A, CCSER1, PHKB, KLHL29, C1orf21, GRB10, HACL1, ANTXR2, ZDHHC14, PLXNC1, ZFHX2, SEMA5B, OCA2, FARP1, NCOA1, CACNG4, OVCH1, SLIT1, GRIN2A, HFM1, CHL1, GPCPD1, RBM26, TMEFF2, DDX24, PTPRG, LMX1A, SPI1, DOCK3, SYT16, THBS3, CTNNA2, GREB1, RBM33, USP15, TMEM132D, CELF4, DNAAF4, H3-3B, SYN2, SCAPER, CSPP1, ZFP14, FANCL

Column: 41467_2023_43213_MOESM8_ESM.xlsx-Gluts_resistant_genes-Unnamed_5
Caption: of candidate genes such as LMX1A, CHL1, and SCN9A (Fig. 3f and Supplementary Data **5**)  Supp_Data5
Genes (484): CBLB, PHACTR1, PRSS38, LRRFIP1, ENO4, SIK2, CORIN, OXSR1, NEFL, ELAPOR2, KIAA1671, FRS2, FOXP1, SLC16A4, SESTD1, SCPEP1, GRID1, KIF16B, IQCJ, PRICKLE2, SORCS1, MAGI1, ADCY2, SLC9A2, TRPM2, SHISA9, PACSIN2, NAV3, MEGF11, LHFPL3, PLXDC2, AVEN, CLVS2, SORCS3, CSRP2, PRSS54, ZMAT4, ANGPT2, TCF20, TNC, RYR3, IL5RA, CAMK1D, LDLRAD4, POLQ, PMEPA1, HRH2, CYYR1, SLC24A2, LRRC36, SGK1, EFR3B, RBMS2, MED27, OPCML, LHFPL6, ZNF618, RIMS1, CUX1, PPM1L, PPP1R12B, PDZD2, GRB14, ZNF827, SEMA3A, MITF, XKR6, WDR70, CNTN4, UBE2E2, ABCA6, ANK3, SFXN5, FRMD5, LMX1B, GRIA1, PIK3R3, ATP13A5, MAOB, RIGI, AFDN, PIK3C2G, SLC1A3, AFAP1, GRK5, CACNA2D1, LRP1B, RAD54L, LGI2, NTNG2, CA10, PPP1R13B, HHAT, LRTM1, KDM6A, PSMC6, ADAM7, SPRED1, TMEM163, FRMD3, GNAL, ME1, HTR2B, FANCC, RAPH1, PTER, TP53I3, CNTNAP2, DNAH17, PLOD2, NXPH1, RYR2, ANGPTL2, ATP2C2, ERBB4, DDX24, OLFM2, SEL1L3, PRKD3, PSAT1, ASAP2, PIP4K2A, MEF2C, TTN, GNG2, CRTC3, ABCA10, ARHGAP18, MSRA, ARHGAP26, RUNX2, DNAJC1, ST8SIA1, METTL15, ZMYND8, GRM3, PPARGC1A, KLHDC10, PDZK1, FER, KLHL1, GRIK2, CMTM2, TUBB6, TMEM178B, DST, ARHGAP22, PREX1, CUX2, PTGR1, ATAT1, CTNNA3, MEIOSIN, NCAM1, RGL1, MRE11, LRFN5, DENND5A, ASAP1, GABRA1, SLC51A, KIRREL1, NME9, KLF7, RANBP3L, RGS8, KIF26B, FAM222B, ABHD3, GBE1, CAMK4, SNTB2, TENM1, KICS2, VWC2L, C17orf78, ROBO2, UBASH3B, SLC25A21, NCAM2, SLC12A3, AGPS, ADAMTS6, TSGA10, KCNAB1, WHRN, KREMEN1, DUSP16, GPC6, SLC29A4, SLC4A3, PKD2L2, MTRF1, ELF2, EPHA6, DNM3, DNAI7, CHL1, TENM3, SH2B3, COL11A1, DOCK2, SLC25A13, ROBO1, PDE9A, TOX, NAV2, FABP3, DYSF, CNTNAP5, ZDHHC2, EEPD1, LRMDA, GABRG2, SEMA6D, TNFRSF11B, GRIN2A, PRP4K, PITPNC1, WDPCP, SGCZ, LHFPL2, APBB2, ADAM10, WDR64, DMD, TRIM69, ABLIM1, LMBR1, STUM, KANSL1L, STAT4, MYO16, SETX, RXRG, L3MBTL3, ANKH, NKAIN3, BICD1, CFAP43, KCTD8, TBC1D4, AVIL, ULK4, SIPA1L1, RPL31, CDH12, PTPRO, TCF12, PPP1R14A, AFG1L, CORO2A, ZFHX4, PINX1, SEMA5B, MPP3, LRP6, EPB41, PITX2, SLC9A7, EFNB1, ZFHX2, INPP5F, DDX60L, RASGEF1B, PLEKHA5, FHIT, ANKRD24, AGBL4, MROH1, SEMA3E, PHKB, PALLD, SLC35F1, MICU1, BCL11B, RBFOX1, TLE1, ABRA, NRXN1, NGLY1, RPS6KA2, WASF3, ST6GALNAC5, PPP2R3A, DISC1, ATRNL1, RERE, EYS, ANK1, ALCAM, GTF2IRD1, HAT1, PLXNA4, HHIP, SERGEF, AFG3L2, UNC80, ZNF536, MAGI2, DGKI, RASGRP1, FOXP2, TBC1D8, FAT3, ADCY1, CCDC85A, C6orf132, HACD4, NCOA1, CELF4, MIPOL1, XYLT1, SLC24A5, BCL11A, VPS37A, NEBL, NFE2L3, PCLO, GCOM1, MAML3, CEP41, ZBTB7C, NADK2, EPHA5, ATG7, PTPRM, SLC6A1, SMYD3, EPHA4, DIAPH2, CBR3, ELOVL7, NCOA3, SIM2, CCDC91, CADM2, RAB6B, SLCO3A1, NEFM, GNAQ, SRRM4, RPS6KA3, SPRED2, CPLX1, ANKS1A, BACH2, RNF32, SRPK2, CDH11, RPH3A, RHBDL2, DIP2B, IL1RAPL2, PAPPA, CLEC16A, SPAG16, SLC25A12, BTNL9, MPC1, ZDHHC17, FRMD4B, ABCA9, TNIK, ZNF385B, USH1C, HACE1, SLC5A11, CDC42SE2, MPP7, BCL2L14, KLHL10, IGSF6, CCDC60, DLGAP1, SYT10, FAM227B, HS3ST2, REC114, MAP3K9, GALNT18, EPHA7, SH3PXD2A, VOPP1, ABCA5, CLEC2L, SH3BP4, FAM81A, MATCAP2, GPC5, TRAF3IP2, RARRES1, CACNA1I, GRM5, ARHGAP44, FMC1-LUC7L2, STRBP, MLLT3, INPP4B, CEP128, HOOK2, CDK8, LRSAM1, PCSK6, RSU1, EIF2B3, TPK1, DTNA, LMX1A, SPA17, VSIR, PBX1, MYO19, GALNT14, STXBP6, EDA, PDE4D, NEXN, WWC1, OXR1, GPR158, SETD7, RGS6, ZNF879, SLIRP, TFB2M, AMPH, CDH20, NDNF, UGP2, TNFRSF19, NOVA1, DOCK4, KALRN, CDK6, TLN2, SPI1, MEIS3, OTOA, SLIT3, CEP85L, CDH8, IQCJ-SCHIP1, PLCZ1, EXT1, SCN9A, C11orf65, SH3KBP1, TCF7, CCM2, MARK1, UBE3A, PRR16, MAN2A1, SMAP1, CACNA2D3, ELAVL4, RBMS3, RGS17, ADAMTS2, MAMDC2, SLC13A4, ARHGAP24, CTIF, ZNF670, PPM1H, CCSER2, PBX3, ZNF235, EDDM13, AMMECR1, HTR2C, PLCL1, FGD4, SYNPR, STEAP4, LARGE1, NETO2, TRAPPC9, ARHGAP12, MCU, SYCP2, FAM168A, MSI2

Column: 41467_2023_43213_MOESM5_ESM.xlsx-PD_risk_genes-Supplementary_Data_2_PD_and_AD_risk_genes_reported_in_previous_publications
Caption: We found a clear demarcation between the SOX6+ and SOX6− groups of DaNs (Fig. **2**)  Supp_Data2
Genes (80): GCH1, RIMS1, SPTSSB, GAK, FCGR2A, RETREG3, CYRIB, GBF1, GALC, MCCC1, PMVK, NUCKS1, ITGA8, VAMP4, SPPL2B, SETD1A, BAG3, IGSF9B, CHRNB1, MAP4K4, RIT2, DLG2, FGF20, VPS13C, CRLS1, CAB39L, LCORL, SCAF11, RPS12, SNCA, KCNS3, FBRSL1, ITPKB, ELOVL7, RAB29, FYN, FAM47E, INPP5F, TMEM175, MEX3C, UBTF, HIP1R, SH3GL2, ASXL3, SIPA1L2, TMEM163, IP6K2, CHD9, MED13, DNAH17, WNT3, SYT17, MED12L, BST1, GBA1, BIN3, UBAP2, KRTCAP2, MIPOL1, LRRK2, SCARB2, CD19, KPNA1, DYRK1A, TRIM40, CAMK2D, CRHR1, KCNIP3, SATB1, CLCN3, PAM, STK39, RNF141, NOD2, C5orf24, GRN, RPS6KL1, CTSB, MBNL2, GPNMB

Column: 41467_2023_43213_MOESM5_ESM.xlsx-AD_risk_genes-Supplementary_Data_2_PD_and_AD_risk_genes_reported_in_previous_publications
Caption: We found a clear demarcation between the SOX6+ and SOX6− groups of DaNs (Fig. **2**)  Supp_Data2
Genes (181): GAL3ST4, ERCC3, HSD3B7, SAP25, INCA1, MS4A4E, HLA-DOB, HIKESHI, TRIM35, VSIG10L, GNGT2, ZNF668, HLA-DQB2, POLR2E, APOC1, GPR17, APOE, COPS6, MS4A3, PPP1R35, IGSF23, HLA-DRB5, RABEP1, C4A, PSMB8, PSMB9, TREML1, PVR, TREM2, PICALM, DMPK, NUP88, RELB, VPS52, TRAPPC14, SPACDR, ARHGEF35, PPOX, ZCWPW1, INPP5D, RAB8B, APOA2, RNF5, CLU, MOSPD3, FBXO46, MS4A6E, TOMM40, PRSS53, BCKDK, TRAPPC6A, HESX1, AGFG2, CR1L, CFAP119, SCIMP, RNF111, AGER, MCM7, ERCC2, BIN1, FBXO24, PVRIG, CHRNA2, CNN2, ZFP3, BCL3, EML2, PBX2, EGFL8, ZNF652, CCDC25, CAMTA2, APOC4, MS4A6A, AZGP1, CEACAM16, ZNF296, TAP2, ZSCAN21, TSC22D4, APH1B, KIF1C, ABCA7, PILRA, USP6, SORL1, MARK4, EPHB4, MINK1, MS4A4A, RTF2, ZNF223, ARHGAP45, ITGAX, BCAM, APOC2, DMWD, NKPD1, EPHX2, PRRT1, ALPK2, PRSS8, IRF2BP1, SLC24A4, CR1, MS4A2, TFR2, NOTCH4, CLPTM1, RNF40, NYAP1, BLOC1S3, AGPAT1, FAM131B, GPC2, C17orf107, TAF6, RNF167, GIGYF1, ZNF225, CASS4, NECTIN2, SLTM, RIN3, PTK2B, ADAM10, FGF22, GPSM3, MBLAC1, CSTF1, LRCH4, ZNF646, SLC12A9, HLA-DRA, B4GALT3, WDR18, LACTB, CLASRP, ZYX, STX4, C4B, GRIN3B, PPP1R37, STAG3, TPM1, CNTNAP2, MICB, FCER1G, LAMTOR4, CHRNE, CBLC, TCN1, CNPY4, PILRB, EXOC3L2, BTNL2, CD33, NDUFS2, TAS2R60, ADAMTS4, MINDY2, HLA-DQA2, CD2AP, HLA-DQA1, SIGLECL1, TRIM4, CKM, OR2A7, AP4M1, KLC3, GPX4, TSBP1, MEPCE, GEMIN7, ZKSCAN1, EPHA1, FAM209B, PHOSPHO1, SCARA3, STX1B

Column: 41467_2023_43213_MOESM9_ESM.xlsx-Supp_Data_6-Supplementary_Data_6_Shared_upregulated_genes_in_MPTP-treated_macaques_for_glial_cells_between_SN_and_PT
Caption: d. Many of these genes were previously reported to induce glial activation (Supplementary Data **6**)  Supp_Data6
Genes (587): SORCS3, MEGF10, SYT14, PTCH2, PAN3, RBFOX1, DAAM2, OPALIN, ELMO1, ALK, FBXL4, WSB1, DPP6, VAV3, FYB1, ST6GALNAC3, SLC1A2, FAM184B, USP24, MALRD1, PALD1, GRIK4, PPP2R2B, ADAM28, RICTOR, NAALAD2, MEGF11, TIMM22, PKD2L2, MED12L, ADAM12, SH2B3, AFDN, CAMK1D, GNE, ATP8B1, EGFLAM, FTO, MIS18BP1, COL18A1, SUGCT, SPRED1, ARMC9, SH3RF3, STMN4, STAU2, VPS13B, SLC24A2, NTN1, SOS1, GPC6, ACACB, FSIP2, DISC1, KCNK2, MTHFD1L, NTRK3, KCNQ5, ANKRD62, GPATCH4, PRSS48, PHYHD1, UNC5C, WWOX, NHSL1, GFAP, GSAP, DOCK2, SYCP2, CTTNBP2, ATP13A4, TESK2, ZSWIM6, METTL15, DENND5A, IKBKB, KDELR3, SORL1, COL5A3, MERTK, FHIT, RPS6KC1, GRID1, GRIN2A, YEATS2, GPHN, LRP11, HHIP, ASTN1, KAZN, FAM13C, TRIO, PAMR1, NRG2, CYFIP1, PRKCB, GRIA4, MEF2C, ORC2, DIP2A, FBXL13, CLDN11, BNC2, SH3GL3, DNM1L, CELF2, SHPRH, SORCS2, CACNA1A, MATN2, KLF12, HOOK1, ARRB1, TRIM2, CYP27A1, SLC6A20, AFF3, WDFY2, KCNQ3, SEMA6A, DPYD, KIAA0319L, CTNND2, TFDP2, ZNF609, TIAM1, SUSD4, FANCC, COL19A1, CD302, NKTR, USP54, BBS2, SLC9A7, CPPED1, MSI2, BMP6, PTPRD, LRBA, ZNF292, SLC6A1, SCMH1, CD44, PTPRB, LHFPL3, ZNF536, ANK3, HPS3, RHOQ, RCSD1, CLYBL, ALDH1A2, GRM7, EXOC4, SEMA5A, OPCML, TBC1D4, MAN2A1, BMPER, ANO2, DNAJC7, EML1, SGK2, HYDIN, MAMDC2, ENTPD1, PHLDB1, FGF14, NFASC, MTCL2, PLEKHH1, TRIM24, GRIK2, L3MBTL4, CASP6, ZNF804B, TTC28, RNF141, ABCA1, MCAM, APBB2, GNAO1, MUSK, SGCZ, NYAP2, PKP2, CLASP2, OLAH, BCAR3, CEP112, IMMP2L, SDK1, LAMA2, DMD, IGF1R, PDGFRA, OGFOD1, ENO4, PBX1, ROBO1, NCAM1, RANBP3L, SOX6, SLC2A13, FMO3, SLC37A2, FGF12, SLC13A4, CNDP1, MEIS2, ATP13A5, MYH10, NRG1, ANKS1B, PLP1, RHOU, CASK, FRMD4A, DENND2A, RASA1, PALM2AKAP2, SLAIN1, DSCAML1, UNC80, PAK1, FAM227B, EYS, TTLL7, LCP2, ACAP3, ABLIM1, KIF26B, NAALADL2, CHD9, NAV3, AKT3, NKAIN2, CREB5, AMMECR1, FKBP5, HAPLN2, RCN1, CNTN2, RNF125, SCD5, THBS2, MEIKIN, DOCK3, SMYD3, C18orf63, ARPP21, CTNNA3, GLRA1, KCNQ1, IL12RB2, CLTCL1, EYA1, SDCCAG8, MYH11, HERC3, DNAH9, GPR155, ATM, ARMC1, SYNDIG1, ADARB2, DPP10, CNTNAP2, HIP1, DST, TBC1D22A, TJP1, ATP8B4, SLC39A11, LDB3, FAM149B1, TOM1L2, RIT2, DOCK4, ASIC2, PDE10A, B3GALNT2, PLD5, RIC3, MCC, CP, CORO2B, CD46, SHISA6, WDPCP, DCAF10, ZBTB16, SCAPER, BCAS1, LRRTM3, PICALM, PROM1, DHX36, PKD2, BABAM2, SLC5A11, FARP2, MAP1A, LYST, PRUNE2, SLC24A4, HTRA1, SBF2, TF, ITGA2, COL11A1, SLC25A27, CSMD1, INTS6, DYNC1I1, COL9A2, IGSF22, MAP2K1, DOCK5, PDZD2, MTRF1, AGAP1, LDB2, VPS54, NLGN4X, PNPLA3, BMPR1A, NOCT, RABGAP1L, MAGI2, OPRM1, RTTN, KIAA1328, GPM6B, AGK, CACNA2D3, PARD3B, SLC4A7, ITGB4, FRMD5, GALNTL6, MMS22L, MAML3, XRN2, ABCA8, CHST9, TTLL11, RHBDL2, TGFBR3, CD4, CHKA, C11orf65, SENP5, PHYKPL, DENND1B, CSGALNACT1, MAN1C1, NEK11, TNR, RAB37, ATP10A, DDX24, WDFY4, SYT10, HIP1R, GUCY1A1, TMEM132C, PPP2R3A, XYLT1, AVL9, RYR2, GAB3, DLG2, SLC25A18, AOX1, DENND4C, SYNE2, SHISA9, IL1RAPL1, TNRC6B, FMO2, EPB41L2, PRTG, MYO5A, NPL, LUC7L3, KANSL1L, SLC22A2, UBE3A, AZIN2, NCKAP5, ZNF385D, ST18, CYP1B1, EDIL3, SLC18B1, CCSER1, ARHGAP21, RBPJ, FCHSD2, GALNT5, SERGEF, CEMIP, WDR86, CD22, MYH6, COL25A1, VIT, DLEU7, TBC1D16, PKNOX2, C7, C10orf90, RAPH1, USP40, SLCO2B1, AUTS2, FAM149A, NPAS3, PAPPA, PDPK1, ARNT2, KCNJ9, AGPAT4, MEF2A, INSYN2A, PRKCQ, CERK, SKAP1, VEGFA, PEX5L, SLC13A3, FBLN5, TG, PRDM5, PIK3R1, CIBAR1, DGKG, LAMA4, KAT2B, HIF3A, SLC25A26, ITGA8, MACROD1, NME9, KCNIP4, ABCC4, DNAH7, TTC3, SLC7A14, SLC35F1, PCDH9, F10, PRC1, ENOSF1, FGD6, CLMP, DYNC2H1, SMC1B, TTC19, RANBP17, CC2D2A, RNF220, DCC, NAV2, F3, CEP128, GNAQ, MYRIP, PLD1, ESR2, XKR4, MSANTD3-TMEFF1, DNM3, CDH19, ROBO2, TRPC1, PTGDS, GBP7, POC1B, FUS, RIF1, WASHC4, DOCK9, NOVA1, LRP6, SFMBT2, SPP1, CD80, FGFR2, AP1B1, SLC8A3, MFSD6, TUBB6, STPG4, NTM, HS3ST4, PRKAG2, BICC1, INPP5D, SLC16A12, MANBA, TBC1D14, CPAMD8, VTI1A, CTNNA1, ENPP2, EYA2, MEIG1, PLXDC2, KICS2, ASTN2, NEBL, MOBP, CYYR1, LRRTM4, GRIA2, TENM4, TLN2, SYNE1, MACROD2, TRIM9, ABCA9, GNA12, SMG6, VPS39, URM1, ZFHX2, VPS13C, NRXN3, FBN1, FGGY, CLUL1, CDH13, CHST11, PSD3, DOCK10, SHTN1, EPB41L4A, PLCXD3, ARL2BP, GNB4, SLCO1A2, ARHGAP22, PDE4D, TMEM114, KIF13A, KCNK10, GALNT13, PRKN, ATP2B2, KIF3A, ZEB1, SMC4, PPP2R3C, PHIP, ANK2, IQCK, MOG, SPIDR, STUM, RIGI, ZFYVE16, SNX29, NFIA, LETM2, AKAP6, WRN, DIP2C, KALRN, DLGAP1, ABHD18, ARB2A, DGKB, KIRREL3, KCNH1, MBP, PIGH, ERBB4, EPHA7, CERT1, SENP6, ANKRD44, EPN2, MCF2L2, TACC1, BIRC6
